Paper: PMC9108548
Gene lists read by software from the paper's tables and supplementary files (Rummagene). Names were converted to human gene symbols, whatever the organism studied; row order is not kept.

Column: fgene-13-848841.nxml--Gene
Caption: analysis and univariate Cox analysis. A total of 59 prognosis-related genes were further identified (**Table 2**)  Prognosis-related genes obtained from univariate Cox analysisCCR7ZAP70FGD3GZMMCCL22CD5UBASH3ANLRC3CD6FAM107ATMC8CD3EPARP15SPOCK2MAP4K1CD247ABCB1ITKCD3DIL2RGNAPSBFCRL3KLRB1GRAP2CD79APPP1R16BMS4A1CD19BATFCTSWCCR4TRAF3IP3LGALS2BLKCLEC2DCXCR3LY9CD27SLAMF1CD3GWDFY4CTLA4SIRPGGPR18TIGITXCR1RSF13BFLT3LGGIMAP7ITGB7P2RY10SLAMF6LYZIKZF3CD28IRF4PDCD1P2RY8GIMAP1
Genes (57): ABCB1, BATF, BLK, CCL22, CCR4, CCR7, CD19, CD247, CD27, CD28, CD3D, CD3E, CD3G, CD5, CD6, CD79A, CLEC2D, CTLA4, CTSW, CXCR3, FAM107A, FCRL3, FGD3, FLT3LG, GIMAP1, GIMAP7, GPR18, GRAP2, GZMM, IKZF3, IL2RG, IRF4, ITGB7, ITK, KLRB1, LGALS2, LY9, LYZ, MAP4K1, MS4A1, NLRC3, P2RY10, P2RY8, PARP15, PDCD1, PPP1R16B, SIRPG, SLAMF1, SLAMF6, SPOCK2, TIGIT, TMC8, TRAF3IP3, UBASH3A, WDFY4, XCR1, ZAP70
